Paper: PMC9036134 (part 7 of 32)
Gene lists read by software from the paper's tables and supplementary files (Rummagene). Names were converted to human gene symbols, whatever the organism studied; row order is not kept.

Column: mmc6.xlsx-TableS5-Unnamed_4
Caption: with increased granularity. We performed MEGENA on the transcriptomic data corresponding to each sex (**Tables S5**)  Table S5. Female ferrets: MEGENA network module composition, related to Figure 4
Genes (1566): A1BG, AACS, ABCA1, ABCA13, ABCB7, ABCC10, ABHD5, ABTB3, ACAA2, ACAD10, ACOD1, ACOT12, ACP1, ACP3, ACP5, ACSL3, ACSS1, ACSS2, ACTB, ACTR10, ACTR1B, ADA, ADAMTSL4, ADCY10, ADD1, ADGRA3, ADGRE1, ADGRE3, ADIPOR1, ADORA2A, ADRA1B, AEBP1, AFG1L, AFG3L2, AGGF1, AGPAT2, AHNAK, AIMP2, AIRE, AIRIM, AJUBA, AK3, AKAP1, AKAP11, AKAP3, AKIRIN1, AKR1B1, AKTIP, ALG3, ALKBH3, ALKBH4, ALKBH8, ALOX5, ALOX5AP, ALS2CL, AMMECR1L, AMPD2, ANAPC15, ANAPC4, ANGEL1, ANKDD1A, ANKRD11, ANKRD34C, ANO10, ANTXR2, ANXA1, ANXA11, ANXA4, ANXA5, AP1M1, AP1S1, AP1S3, AP2B1, AP3D1, APBB1IP, API5, APLNR, APMAP, APOBR, APOL6, APPL2, AQP9, ARAP1, ARFGAP3, ARG2, ARHGAP22, ARHGAP42, ARHGAP5, ARHGAP9, ARID3A, ARMC1, ARRDC2, ARRDC4, ARRDC5, ARSG, AS3MT, ASAH1, ASPH, ASRGL1, ATE1, ATF2, ATF6, ATG12, ATG16L2, ATG2A, ATIC, ATL2, ATOSB, ATP10B, ATP1A1, ATP2B4, ATP6AP1, ATP6V0A1, ATP6V0C, ATP6V1B2, ATP9A, ATPAF1, ATPSCKMT, ATR, ATRN, ATXN1, AUH, AUP1, AVEN, AVL9, B3GALT2, B4GALNT2, B4GALT1, BAIAP2, BASP1, BAX, BBS10, BBS4, BCAR1, BCDIN3D, BCL2A1, BCL2L15, BCL6, BCLAF3, BDH1, BHLHA15, BIN2, BIN3, BMPR1B, BMX, BOC, BPNT1, BRD7, BRMS1L, BRSK1, BST1, BTBD10, BTNL9, BUB3, BUD31, C10orf90, C11orf24, C15orf61, C19orf38, C1RL, C1orf35, C1orf50, C20orf96, C2orf69, C3, C5AR1, C5orf63, C6orf136, C7orf57, C9orf85, CABCOCO1, CACNA2D4, CACYBP, CAMP, CAMTA1, CAND1, CANT1, CAP1, CAPN1, CAPRIN2, CAPS, CARD10, CARD19, CASD1, CAT, CATSPERD, CBR4, CBX5, CCDC117, CCDC146, CCDC150, CCDC190, CCDC32, CCDC34, CCDC51, CCDC62, CCDC73, CCK, CCL24, CCNJL, CCNL2, CCPG1, CCR1, CCR9, CCRL2, CCT5, CD177, CD274, CD300LB, CD82, CDC23, CDC27, CDC37L1, CDC40, CDC7, CDH2, CDH24, CDIPT, CDKL2, CDKN1A, CDR2L, CEACAM18, CEBPB, CEBPE, CEMIP, CENPI, CENPP, CENPW, CEP290, CEP295, CEP57, CEP57L1, CEP63, CEP89, CERS2, CERT1, CFAP74, CHFR, CHI3L1, CHIC1, CHIT1, CHMP2A, CHPF2, CHPT1, CHRM3, CHST11, CHST13, CIAPIN1, CIB1, CIB2, CIC, CIP2A, CISD3, CKAP4, CKB, CLASP1, CLCN1, CLCN2, CLDN1, CLDN25, CLEC2A, CLEC5A, CLIC1, CLN5, CLN8, CLOCK, CMTM6, CMTM7, COG2, COG6, COG7, COMMD4, COMT, COPB1, COPS7B, COQ10A, CORO1B, COTL1, COX11, CP, CPA3, CPAMD8, CPEB4, CPLANE1, CPNE2, CPNE3, CPSF4, CREB3L1, CREB3L2, CREB3L4, CREBL2, CREM, CRISPLD2, CRYGS, CSE1L, CSF2RA, CSF2RB, CSF3R, CSRNP2, CST7, CSTA, CSTPP1, CTDSPL, CTNND1, CTSG, CTTNBP2, CUEDC1, CWF19L2, CXCR2, CXCR4, CYB5D1, CYB5R3, CYBA, CYLD, CYP11A1, CYP4F22, CYP51A1, CYTIP, CZIB, DACH1, DARS2, DAZAP2, DBNL, DCAKD, DCTN4, DCTN5, DCUN1D2, DDA1, DDAH2, DDHD1, DDHD2, DDIT4, DDOST, DDX1, DDX11, DDX20, DDX25, DDX39B, DEF8, DENND5A, DFFA, DGAT1, DGAT2, DHDDS, DHODH, DHRSX, DHX15, DHX29, DHX34, DHX36, DIABLO, DIAPH1, DIP2A, DLL1, DMRTC2, DMTF1, DNAH10, DNAH17, DNAH9, DNAI4, DNAJB5, DNAJC12, DNAJC28, DNAJC3, DNAJC4, DNAJC5, DNAJC6, DNAL4, DNHD1, DNM2, DNTTIP1, DOK1, DPAGT1, DPCD, DPF2, DPP7, DPYD, DRD5, DROSHA, DTX2, DUS2, DUS4L, DUSP1, DXO, DYNLL2, DYSF, E2F5, EAF1, EBP, ECHS1, EEPD1, EFCAB11, EFCAB14, EFHD2, EHBP1L1, EHHADH, EIF1, EIF2B3, EIF3A, EIF4A2, EIF4G2, EIF5, ELL, ELL2, ELP2, EMC8, ENOX2, ENPP2, ENPP3, EOGT, EPC1, EPHA1, EPHA2, EPHB3, EPHX1, EPRS1, EPS8L1, EPX, ERG, ERGIC1, ERI1, ERI3, ERLIN1, ERLIN2, ERN1, ESD, ETF1, ETS2, EWSR1, EXO5, F10, FAAP24, FAM110B, FAM111A, FAM13B, FAM193A, FAM199X, FAM20A, FAM20C, FAM219A, FAM47E-STBD1, FAM76A, FAM78B, FANCA, FBN3, FBXO28, FBXW2, FCER1A, FCHSD1, FCSK, FDXACB1, FEM1C, FGD4, FGF9, FGFR3, FGFRL1, FGGY, FGR, FHAD1, FHL3, FKBP4, FKBP7, FLNC, FLOT2, FNDC3B, FNIP1, FOSL2, FRMD4A, FSAF1, FSTL3, FUCA1, FURIN, FUT8, FXN, FXYD4, FXYD5, G0S2, GADD45A, GAK, GALM, GALNT10, GAR1, GAS7, GATA2, GCNT2, GDPD1, GEMIN6, GET1, GFOD2, GGA1, GGN, GGT5, GK5, GLIPR2, GLO1, GLOD4, GMEB2, GMFG, GMIP, GNA15, GNAI2, GNAI3, GNB2, GNL2, GNPTG, GPATCH2L, GPI, GPN3, GPR107, GPR108, GPR137, GPR137C, GPR153, GPR155, GPR35, GPR82, GPR84, GPRIN1, GPS1, GRAMD1A, GRAMD1C, GRB10, GREB1L, GRINA, GRK2, GRK4, GRK6, GRN, GSAP, GSS, GSTCD, GTF2H1, GUCD1, GULP1, GYS1, GZF1, H2AZ2, H6PD, HACD3, HADH, HAPSTR1, HARS1, HAUS3, HBP1, HCK, HDAC4, HDAC5, HDAC8, HDGF, HEATR1, HEATR3, HEATR6, HEMK1, HERC3, HEXIM2, HIRIP3, HK3, HM13, HMGB2, HMGCR, HMGN4, HMGXB4, HNRNPA3, HNRNPD, HNRNPH2, HPGD, HPS5, HS3ST6, HSP90AB1, HSPA2, HSPA4L, HSPA9, HSPE1, HTATIP2, IARS1, IDH2, IDNK, IFI6, IFNAR1, IFNAR2, IFNGR1, IFNGR2, IFT43, IFT54, IGF1R, IGF2BP2, IGF2R, IKBKB, IL15, IL15RA, IL17RA, IL17RC, IL18, IL18R1, IL18RAP, IL1A, IL1B, IL1RAP, IL1RN, IL36G, IL9R, INPP4A, INPP5B, INPPL1, INSL6, INSYN1, INTS10, INTS14, INTS2, INTU, IPO5, IPO9, IQGAP1, IQSEC1, IQSEC2, IREB2, ISM2, ITGA7, ITGA8, ITGAD, ITGB1BP2, ITGB2, ITM2C, ITPK1, JUN, KATNAL1, KAZN, KBTBD12, KCNC4, KCNIP2, KCNJ15, KCNJ2, KCNQ1, KCNS3, KCTD17, KCTD18, KDM1A, KDM3A, KDM6B, KHDC4, KIAA0232, KIAA0513, KIAA0586, KIAA0930, KIAA1191, KIF13B, KIF1B, KIF20A, KIF24, KIF3B, KIFBP, KIRREL1, KLF10, KLF11, KLF5, KLHDC4, KLHL13, KLHL15, KLHL2, KLHL9, KNOP1, KRABD2, KRT8, LAMB1, LAMTOR2, LAMTOR4, LASP1, LATS1, LBR, LCA5, LCORL, LCP1, LCP2, LDAF1, LDLRAD3, LEO1, LFNG, LIMK2, LIN52, LINS1, LIPG, LITAF, LKAAEAR1, LMNB1, LMNTD2, LONP2, LONRF3, LPCAT2, LPCAT3, LPIN1, LPIN2, LRIG1, LRR1, LRRC27, LRRC40, LRRC75B, LRRCC1, LRRFIP1, LRRK2, LRRN2, LRTM3, LSM1, LST1, LTA, LTAP1, LTF, LY6G6C, LYPD4, LYRM4, LYRM7, LYSMD1, MAFB, MAGED2, MAGEF1, MAML1, MAP2K2, MAP3K3, MAP9, MAPK1, MAPK13, MAPK3, MAPK8, MAPKAPK5, MARCHF6, MARCHF8, MASP2, MAST2, MAST3, MAT2A, MBD5, MBD6, MBIP, MBOAT7, MBP, MCAM, MCU, MDH2, MEAK7, MED17, MED8, MED9, MEFV, MEGF9, METAP1, METRNL, METTL13, METTL16, MFAP3L, MFN2, MGST1, MIB1, MICALL1, MILR1, MINDY3, MINK1, MIS12, MISP, MKNK1, MKRN2, MLF1, MLF2, MMACHC, MME, MMP1, MMP25, MMP27, MMP8, MMP9, MOCOS, MOGAT1, MPHOSPH9, MPO, MPZL3, MRM3, MRPL19, MRPL21, MRPL40, MRPL55, MRPL58, MRPS25, MRPS31, MRPS6, MRS2, MS4A2, MSL1, MTCH1, MTERF3, MTERF4, MTF1, MTIF2, MTIF3, MTMR14, MTMR3, MTNAP1, MTREX, MTRF1, MUC6, MVB12A, MVP, MXD1, MYADM, MYCT1, MYH10, MYH9, MYL12B, MYL4, MYO18A, MYO1E, MYO1F, MYO5A, MYO9B, MYOT, NAA25, NAALADL1, NADK, NAE1, NAF1, NAGA, NAPB, NASP, NAT10, NBEAL2, NCF1, NCF4, NCOR1, NDRG1, NDRG3, NDST3, NDUFS2, NEB, NEDD1, NEDD9, NEK1, NEK4, NEK6, NEO1, NET1, NEU3, NFAM1, NFE2, NFIA, NFIL3, NFXL1, NHERF2, NHSL2, NIN, NINJ1, NIPAL3, NIT1, NIT2, NKIRAS2, NLRP12, NOAZFP, NOL11, NOL7, NOL8, NOPCHAP1, NOTCH2, NOTCH4, NPC1, NPLOC4, NPRL2, NR1H2, NR2E1, NRAP, NRBP2, NRIP1, NTAQ1, NTNG2, NUDT19, NUDT3, NUDT8, NUMB, NUP160, NUP43, NUP58, NUP93, NUP98, NXF1, NXN, OAZ2, OBI1, ODF2L, OFD1, OMA1, OMG, OPA1, ORAI2, ORAI3, ORC3, OS9, OSBPL2, OSBPL6, OSCAR, OTOF, OTULIN, OXNAD1, P2RY13, P2RY2, PAAF1, PABPC1L, PACSIN2, PADI4, PAICS, PALLD, PALM, PAM, PANK3, PAPSS2, PAQR7, PARP2, PAXX, PCBP3, PDCD6IP, PDE3A, PDE4A, PDE4DIP, PDE9A, PDIK1L, PDK2, PDK3, PDLIM2, PDLIM4, PDP1, PDS5A, PDZD2, PEAK3, PELI2, PER1, PEX26, PFDN6, PFKFB4, PFKP, PGCKA1, PGGHG, PGLS, PGLYRP1, PGLYRP2, PGM2, PGM5, PGS1, PHACTR2, PHACTR3, PHACTR4, PHAX, PHKA2, PHLDB3, PIAS2, PICK1, PIGG, PIGV, PIK3C3, PIK3R5, PJA1, PKN2, PKN3, PLAU, PLAUR, PLCB1, PLCD1, PLCD3, PLD1, PLEKHG4, PLEKHG6, PLEKHH3, PLEKHO1, PLIN3, PLSCR4, PM20D1, PMPCB, PNKP, PNLDC1, PNP, PNPLA4, PNPLA8, PODNL1, POFUT3, POLD3, POLR1B, POLR1H, POLR2B, POLR3F, POR, POU2F3, PPARG, PPID, PPIL6, PPM1J, PPM1N, PPME1, PPP1R15A, PPP1R21, PPP1R3B, PPP1R9B, PPP2R5C, PPP3CC, PPP4C, PPP4R1, PRDM1, PRDM4, PRDX5, PRELID1, PREP, PREX1, PRG2, PRICKLE3, PRKAB1, PRKAB2, PRKAG1, PRKAG2, PRKAR2A, PRKX, PRMT9, PROK2, PROM2, PRP4K, PRPF4, PRPSAP2, PRR3, PRSS36, PSD3, PSEN1, PSIP1, PSMC1, PSMD2, PSME4, PSPC1, PSPH, PSTPIP2, PTAFR, PTBP1, PTCHD4, PTGER4, PTGFRN, PTK7, PTPDC1, PTPN1, PTPRN2, PTPRT, PTTG1IP, PUM1, PUS3, PXMP4, PXN, PXYLP1, PYGL, QPCT, QRICH2, QSER1, R3HCC1, RAB11FIP1, RAB20, RAB23, RAB24, RAB2A, RAB39A, RAB3D, RAB4A, RABGEF1, RAC1, RAC3, RAD17, RAD51C, RAE1, RALA, RALBP1, RAP1GAP2, RAPGEF2, RAPH1, RARA, RARG, RARS2, RASGRP4, RASSF3, RB1, RBM17, RBM33, RBM46, RBMS2, RCAN1, RCBTB2, RCC1L, RDH10, REC8, RELL2, RESF1, RETREG1, RETREG2, REV1, RFC2, RFLNB, RFXANK, RFXAP, RGS13, RHBDD2, RHEBL1, RHOB, RHOG, RHOQ, RIBC2, RIC8B, RIOK1, RMDN3, RMND1, RNASE6, RNF121, RNF13, RNF135, RNF141, RNF149, RNF212, RNF24, RNH1, RO60, ROCK2, ROGDI, RP2, RP9, RPL7L1, RPS6KA1, RPS6KB1, RRAGA, RRH, RRP15, RSL1D1, RSPRY1, RTCA, RTF2, RUFY4, RUNX2, RUVBL1, RWDD2B, RXRA, S100A12, S100A2, S100A4, S100A8, S100A9, SAG, SAMD1, SAMD13, SAMD4B, SAMSN1, SAXO6, SBSN, SCAI, SCAMP1, SCAPER, SCD5, SCN1B, SCN9A, SCNM1, SCO1, SCRN3, SDR39U1, SDR42E1, SEC14L1, SEC23IP, SEC24D, SEH1L, SEL1L, SEL1L3, SELENBP1, SELP, SEMA4A, SEMA4B, SEMA7A, SENP5, SEPSECS, SEPTIN10, SEPTIN3, SEPTIN5, SEPTIN9, SERINC2, SERPINA1, SERPINB1, SERPINB10, SERPING1, SERTAD3, SETD7, SETMAR, SFPQ, SGCB, SGMS1, SGMS2, SGPL1, SGTA, SH2B2, SH3BGRL3, SH3BP4, SHC2, SHKBP1, SHOC2, SHPRH, SHROOM3, SIKE1, SIPA1L1, SIRT1, SIRT5, SIRT6, SIX5, SKA3, SKIC8, SKP2, SLAMF9, SLC12A9, SLC16A14, SLC16A3, SLC16A4, SLC18A2, SLC18B1, SLC19A3, SLC22A13, SLC25A11, SLC25A13, SLC25A36, SLC25A38, SLC26A11, SLC26A8, SLC2A1, SLC2A6, SLC30A2, SLC30A5, SLC35A1, SLC35E3, SLC35E4, SLC35H1, SLC39A11, SLC39A6, SLC3A1, SLC3A2, SLC46A1, SLC6A17, SLC6A3, SLC6A6, SLC8B1, SLC9A6, SLCO3A1, SLFNL1, SLITRK2, SMAD5, SMAP2, SMC4, SMC6, SMCR8, SNAPC1, SNF8, SNIP1, SNRNP35, SNX18, SNX19, SNX27, SNX8, SOCS3, SOCS4, SOD2, SORBS3, SORL1, SOS1, SOWAHD, SP2, SPATA2, SPATA7, SPATS2L, SPDL1, SPEG, SPI1, SPIDR, SPPL3, SPR, SPTLC2, SRI, SRSF12, SSH2, SSR2, ST13, ST3GAL2, ST3GAL4, ST3GAL6, ST6GALNAC4, STAG1, STARD4, STAT5B, STAT6, STEAP4, STIP1, STK10, STK38L, STK40, STOX1, STRA8, STRADA, STRC, STX4, STXBP6, SULF1, SUPT16H, SUSD3, SVEP1, SVIL, SWT1, SYK, SYNCRIP, SYNGR2, SYT11, TADA1, TADA2A, TAF15, TAF2, TAF3, TAF7, TANGO6, TAOK2, TARS1, TASP1, TAX1BP1, TBC1D14, TBC1D8, TBCC, TBCK, TBL1X, TBL2, TBPL1, TBXAS1, TCAIM, TCHP, TCIRG1, TCP1, TDG, TDP1, TECPR2, TEFM, TESK2, TFB2M, TFCP2, TFPT, TGM5, TGOLN2, THAP12, THEM4, THOC5, THOC7, THY1, TIAM2, TIMM17B, TIMM21, TIMMDC1, TIMP2, TLR3, TLR4, TLR5, TLR8, TM2D3, TMCO4, TMEM101, TMEM106A, TMEM11, TMEM119, TMEM127, TMEM154, TMEM161B, TMEM165, TMEM170B, TMEM183A, TMEM218, TMEM237, TMEM255A, TMEM26, TMEM44, TMEM45B, TMEM51, TMEM52B, TMEM63A, TMEM70, TMEM79, TMEM86A, TMEM92, TMTC3, TNFRSF12A, TNFRSF1B, TNRC18, TNS2, TOE1, TOGARAM1, TOM1L1, TOP3A, TOPBP1, TP53INP2, TPCN2, TPM1, TPMT, TPPP3, TPRA1, TRADD, TRAF6, TRAPPC6A, TREM1, TREM2, TRIM14, TRIM8, TRIOBP, TRIP4, TRMT10C, TRPC4AP, TRPM2, TRPT1, TRUB1, TSEN2, TSEN34, TSLIG3A, TSLIG3B, TSLIG3C, TSNAXIP1, TSPAN14, TSPAN3, TSPAN31, TSPAN8, TSPO, TSR3, TSTD1, TTC16, TTC3, TTYH3, TUFT1, TUT4, TUT7, TVP23B, TXLNG, TYROBP, U2SURP, UBA5, UBAP1, UBE2D3, UBE2H, UBE2I, UBIAD1, UBN1, UBOX5, UBQLN1, UBQLN4, UBR3, UBTD1, UBXN11, UCN, ULK1, UNC119, UNC13B, UNC13D, UNC5A, UNC93B1, UNK, UPP1, USHBP1, USP1, USP10, USP37, USP39, USPL1, UTP20, UTP23, UTP6, VASP, VAT1, VAV1, VEZT, VIPR1, VPS26B, VPS36, VPS37B, VPS37C, VPS53, VPS9D1, VRK3, VSIR, VSTM1, WASL, WBP2NL, WBP4, WDCP, WDFY3, WDR1, WDR12, WDR20, WDR26, WDR3, WDR35, WDR43, WDR47, WDR75, WDR89, WNT4, WRAP73, WWTR1, XDH, XG, XKR8, XPNPEP3, XPO4, XPO6, XRCC2, XTBD1, YEATS2, YEATS4, YIPF2, YRDC, YTHDC2, YTHDF3, YWHAB, YY1, ZBBX, ZBED8, ZBTB14, ZBTB16, ZBTB41, ZBTB7B, ZC2HC1C, ZC3H12C, ZC3H14, ZC3HC1, ZCWPW1, ZDHHC17, ZDHHC18, ZFP1, ZFP2, ZFP30, ZFP64, ZFYVE26, ZGRF1, ZKSCAN4, ZMAT5, ZMIZ1, ZNF134, ZNF148, ZNF217, ZNF235, ZNF274, ZNF333, ZNF362, ZNF366, ZNF397, ZNF41, ZNF414, ZNF45, ZNF451, ZNF467, ZNF48, ZNF484, ZNF516, ZNF518A, ZNF521, ZNF576, ZNF577, ZNF613, ZNF622, ZNF638, ZNF644, ZNF658, ZNF674, ZNF699, ZNF81, ZNF827, ZNF829, ZNF839, ZNHIT6, ZSWIM6, ZZZ3

Column: mmc6.xlsx-TableS5-Unnamed_5
Caption: with increased granularity. We performed MEGENA on the transcriptomic data corresponding to each sex (**Tables S5**)  Table S5. Female ferrets: MEGENA network module composition, related to Figure 4
Genes (783): AAK1, AAMDC, ABRACL, ACADVL, ACAT1, ACAT2, ACBD6, ACIN1, ACTR6, ACVR2A, ACYP1, ADAM17, AFF4, AGA, AGO4, AHSA1, AIG1, AIMP1, AKAP10, AKAP13, AKIP1, AKR1A1, ALDOC, ALG2, ALG5, AMHR2, ANAPC11, ANAPC16, ANKRD27, ANKRD34A, ANKRD45, ANP32B, APEX1, APIP, APLF, AQP10, ARHGEF7, ARID1A, ARIH1, ARL1, ARL4D, ARL6IP4, ARMC10, ARNT, ASXL2, ATF7, ATG7, ATP10D, ATP5F1A, ATP5MC3, ATP5PB, ATP5PF, ATP6V1G3, ATXN1L, ATXN2, ATXN7L1, ATXN7L3, B4GALT5, BAZ2A, BCAP29, BCKDHB, BCL7B, BCL7C, BCLAF1, BEX3, BICRAL, BMPR2, BNIP3, BOD1L1, BOLA3, BRAP, BRD4, BTBD7, BTBD8, BTF3, BTF3L4, BTG1, BUD23, C11orf58, C17orf58, C18orf21, C19orf44, C19orf53, C6orf120, CABLES2, CACNA1B, CAMLG, CATSPER3, CBFA2T2, CBL, CBLL1, CBX1, CBX3, CCDC106, CCDC15, CCDC17, CCDC22, CCDC27, CCND1, CCNT1, CCT2, CCT4, CCT8, CDC50B, CDK12, CDK19, CDK6, CENPB, CENPM, CEP104, CETN3, CFAP157, CFAP36, CFDP1, CHCHD1, CHCHD3, CHCHD6, CISD1, CLCN5, CNN2, CNNM2, CNOT1, CNOT6, CNOT6L, COMMD10, COMMD2, COMMD5, COMMD6, COPS4, COPS5, COQ5, COQ7, COX5A, CPPED1, CPSF6, CPT1B, CRAMP1, CREB1, CREBBP, CRELD1, CRYL1, CSTF1, CSTF3, CUTC, CWC27, CYB5R5, CYCS, CYP2J2, CYP39A1, CYP7A1, CYREN, DARS1, DBF4B, DBT, DCAF7, DCP2, DCPS, DCTN3, DCTPP1, DCUN1D4, DDX10, DDX17, DDX28, DDX54, DDX6, DECR2, DENND2A, DENR, DERA, DGUOK, DHTKD1, DIP2B, DIPK1A, DIPK1B, DISP2, DLC1, DLD, DMAC1, DNAJC19, DNAJC21, DNAJC24, DNAJC8, DOLPP1, DPY19L3, DPY30, DRAP1, DRG2, DSC1, DTD1, DTWD1, DTYMK, DVL3, DYNC1I2, EBNA1BP2, EEF1B2, EEF1G, EHD2, EID2B, EIF2A, EIF2S1, EIF3D, EIF3E, EIF3H, EIF3I, EIF3K, EIF3L, EIF3M, EIF4A1, EIF4B, EIF4EBP2, EIF4H, ELK4, ELOA, ELP4, EMC9, EMD, EMP3, EMSY, ENOSF1, ENY2, EP300, EPB41L5, EPG5, ERBIN, ERC1, ETFB, EVA1B, EXOSC7, EXOSC9, EXTL3, FABP4, FAM168B, FAM76B, FASTKD4, FBXO10, FERMT1, FH, FILIP1, FKTN, FNBP1, FRYL, FYCO1, FZD2, G6PC3, GABPB2, GARRE1, GCNT7, GET3, GFM1, GFUS, GGA3, GJD4, GLRX3, GNAT2, GPATCH8, GRHPR, GRPR, GSK3A, GSTO1, GTF2E1, GTF2H5, GTPBP2, HARS2, HDDC3, HELZ, HIBADH, HINT2, HIVEP1, HMGB1, HMOX2, HNRNPU, HSCB, HSD17B6, HSPA14, HSPA4, HYPK, IAH1, IFT22, IGBP1, IKZF5, IL3RA, ILF2, ILKAP, ING1, INO80D, IPMK, IRF8, ITPA, JAGN1, KANSL3, KAT6A, KATNA1, KCNJ13, KDELR3, KDM2A, KDM5A, KDM5C, KDM7A, KGD4, KIN, KIZ, KLF12, KLHDC10, KLHL7, KMT2E, KMT5B, KPNA6, KRT10, KRTCAP2, KSR1, LARP1, LBHD1, LCMT1, LCOR, LCTL, LDHB, LGALS12, LIN54, LLPH, LMAN2L, LPGAT1, LPP, LRRC24, LRRC43, LRRC63, LRRN4, LRWD1, LSM2, LSM4, LSM5, LSM8, LYPLAL1, M1AP, MAGOH, MAP3K2, MAP3K9, MAP4, MAPK1IP1L, MARF1, MARK2, MAU2, MCUB, MDH1, MED10, MED12, MED13, MED13L, MED14, MED18, MED19, MED21, MED30, METAP2, METTL22, MFSD8, MIA3, MICOS10, MICOS13, MIEN1, MIX23, MLST8, MLX, MOAP1, MOB2, MORF4L2, MPI, MRM1, MRM2, MRPL11, MRPL13, MRPL16, MRPL22, MRPL27, MRPL28, MRPL3, MRPL34, MRPL35, MRPL37, MRPL43, MRPL44, MRPL45, MRPL47, MRPL50, MRPL51, MRPL57, MRPL9, MRPS14, MRPS16, MRPS23, MRPS27, MRPS7, MRRF, MSL2, MTFR1L, MTMR4, MTX2, MYOM2, NAA10, NAA20, NAA38, NAA50, NANS, NARS1, NAXE, NCOA6, NDUFA10, NDUFA5, NDUFA6, NDUFAB1, NDUFB10, NDUFC1, NDUFS6, NDUFV1, NEDD8, NELFE, NF1, NFYC, NGDN, NHEJ1, NIPAL4, NIPSNAP1, NKRF, NLN, NME1, NME6, NMRK1, NOP53, NPM1, NPM3, NR2C2, NSMCE1, NT5DC3, NUBPL, NUDCD2, NUDT15, NUDT17, NUFIP2, NUP210L, NUP54, NUTF2, OGA, OGFRL1, OLA1, OXLD1, PADI6, PAG1, PANK1, PANK2, PARK7, PARP6, PATL1, PATL2, PBRM1, PBX3, PCBD1, PCCA, PCCB, PCF11, PCGF1, PCIF1, PCK2, PCYT2, PDCD2, PDCL3, PDE6D, PDHB, PDPK1, PEX7, PFDN4, PGAM2, PHB1, PHB2, PHC3, PHF21A, PHF5A, PI4KB, PIBF1, PIH1D1, PIN1, PIN4, PIP4P1, PIP5K1A, PKNOX1, PLEKHG2, PLEKHG5, PODN, POLE3, POLE4, POLR1F, POLR2G, POLR2H, POLR2I, POLR3GL, POP7, PP2D1, PPA2, PPIB, PPIL2, PPM1G, PPM1L, PPP1R7, PPP4R4, PPTC7, PQBP1, PRDM2, PRDX1, PREPL, PRMT1, PSMA3, PSMA4, PSMA7, PSMB1, PSMB5, PSMB6, PSMC4, PSMC5, PSMC6, PSMD13, PSMD14, PSMD3, PSMD6, PSMD7, PTAR1, PTDSS2, PTN, PTPRA, PTRH2, PTRHD1, PVR, PYM1, R3HDM2, RAB28, RAB35, RAB3C, RALGAPB, RAN, RARS1, RASAL2, RBBP4, RBBP5, RBFA, RBIS, RBL2, RBM15B, RBM23, RBM8A, RC3H1, RC3H2, RCN1, RCOR1, RCOR2, RDH14, RELCH, RER1, REST, RFESD, RFX1, RGP1, RHNO1, RIDA, RIOX2, RLF, RNASE4, RNASEH2A, RNASEL, RNF103, RNF111, RNF216, RNF44, ROMO1, RPA3, RPH3AL, RPIA, RPL10A, RPL13A, RPL15, RPL18A, RPL19, RPL22L1, RPL23, RPL23A, RPL24, RPL26, RPL27, RPL27A, RPL28, RPL3, RPL32, RPL35A, RPL36A-HNRNPH2, RPL36AL, RPL37A, RPL38, RPL7A, RPL8, RPLP0, RPLP1, RPN1, RPRD2, RPS11, RPS12, RPS16, RPS17, RPS18, RPS19, RPS19BP1, RPS23, RPS25, RPS27A, RPS27L, RPS29, RPS3, RPS3A, RPS5, RPS7, RPS8, RSL24D1, RSRC1, RWDD1, SACM1L, SAMD4A, SARNP, SBDS, SCCPDH, SCUBE2, SDC1, SEC16A, SEPHS2, SERGEF, SERPINB6, SF3B4, SF3B5, SF3B6, SFR1, SFSWAP, SIK3, SLBP, SLC12A3, SLC22A5, SLC23A1, SLC25A12, SLC25A32, SLC30A6, SLC44A3, SLC50A1, SLC9A8, SMG7, SMG9, SMIM26, SMPDL3B, SNRPD2, SNRPD3, SNRPF, SNRPN, SNX2, SNX5, SON, SP7, SPEN, SPINT2, SPIRE2, SPMIP6, SPRING1, SPTY2D1, SRSF9, SS18, SSBP1, SSC5D, STAC3, STARD10, STK16, STK35, STMN2, STX5, STX8, SUCLA2, SUDS3, SURF1, SYCE1L, SYNRG, SZRD1, TADA3, TAOK1, TBC1D5, TBL3, TCAF1, TCF25, TEC, TET1, TET3, TG, THBS3, THNSL2, THRAP3, TIGD7, TIMM13, TMEM138, TMEM147, TMEM181, TMEM208, TMEM63B, TMEM65, TNKS, TNRC6B, TOMM22, TOMM40, TOMM7, TP53, TRAPPC2L, TRIM24, TRMT10A, TRMT112, TRPS1, TSHZ2, TTLL5, TUBA1A, TUBE1, TUBGCP4, TUSC2, TXNDC9, TYW3, UAP1, UBE4A, UBN2, UBP1, UBQLN2, UBR4, UBR5, UBXN4, UBXN7, UCHL3, UFC1, UGGT1, UNC119B, UPF1, USE1, USF3, USP24, UTP11, UTP18, UXT, VARS1, VDAC2, WASF2, WASHC3, WDR27, WDR70, WDR73, WDR86, WIPF2, XRCC4, XRCC5, XRN1, XRN2, YIPF1, YJU2B, YTHDC1, ZBTB20, ZBTB3, ZC3H11A, ZCCHC3, ZDHHC5, ZFAND2B, ZHX1, ZMAT1, ZMPSTE24, ZNF135, ZNF169, ZNF200, ZNF239, ZNF277, ZNF282, ZNF32, ZNF408, ZNF428, ZNF518B, ZNF687, ZNF79, ZNHIT1, ZNHIT3, ZSCAN29, ZSCAN31, ZSWIM8

Column: mmc6.xlsx-TableS5-Unnamed_6
Caption: with increased granularity. We performed MEGENA on the transcriptomic data corresponding to each sex (**Tables S5**)  Table S5. Female ferrets: MEGENA network module composition, related to Figure 4
Genes (1069): AAMP, AAR2, AARSD1, ABCB1, ABCF1, ABCF2, ABCF3, ABHD12B, ABI3BP, ABITRAM, ACAA1, ACAD9, ACADM, ACAP2, ACCS, ACE2, ACOT7, ACP6, ACRBP, ACTL7B, ACTR3, ACTR8, ADCY3, ADGRL1, ADNP2, ADPRS, ADSS2, AFF1, AFG2B, AFTPH, AGAP2, AGAP3, AGBL2, AGFG1, AGO1, AHCY, AIP, AK7, AKAP8, ALDH18A1, ALDH4A1, ALG14, AMBP, AMER1, AMMECR1, AMZ2, ANAPC2, ANKLE2, ANKRA2, ANKRD10, ANKRD12, ANKRD24, ANKRD49, ANKRD50, ANKRD52, ANKS3, ANKS6, ANTXR1, ANXA3, ANXA6, AOPEP, AP1G1, AP3M1, AP4E1, AP5S1, APC, APEH, ARFGAP1, ARFIP1, ARHGAP25, ARHGEF1, ARHGEF17, ARID4A, ARL10, ARL5A, ARL5B, ARMC9, ARMCX3, ARPC2, ARPC3, ARPC4, ARPC5, ASB8, ASPHD2, ATF1, ATF6B, ATG16L1, ATG5, ATP11C, ATP13A3, ATP5F1C, ATP6AP2, ATP6V1D, ATP7A, ATP8B2, ATXN10, AVPI1, AZGP1, AZIN1, BACH1, BAG2, BCAS2, BCL10, BCS1L, BEND3, BFSP2, BLTP1, BNIPL, BPHL, BPIFB3, BRD9, BRI3, BRWD3, BTBD1, BYSL, C12orf43, C14orf93, C1QBP, C1orf198, C21orf58, C4BPB, C5orf15, C5orf34, C6orf47, CABIN1, CABYR, CACNA2D2, CACNB3, CALML4, CAMK1, CAMK2B, CAPZA1, CARM1, CARNS1, CATSPER2, CC2D1B, CCAR2, CCDC102B, CCDC12, CCDC124, CCDC137, CCDC157, CCDC167, CCDC18, CCDC47, CCDC69, CCDC71, CCDC83, CCDC90B, CCHCR1, CCM2, CCNJ, CCNT2, CD180, CD2BP2, CD37, CD48, CD53, CD58, CD59, CDC25A, CDC73, CDCA4, CDH1, CDH3, CDIN1, CDK10, CDK16, CDK20, CDK4, CDK5RAP2, CDK5RAP3, CDK9, CEACAM16, CEP164, CEP250, CEP85L, CEP95, CEPT1, CERKL, CFAP210, CFAP58, CGN, CGREF1, CHAF1A, CHCHD5, CHMP2B, CHTF18, CHUK, CHURC1-FNTB, CLEC12A, CLEC2B, CLK2, CLK3, CLP1, CLPB, CLPX, CLTB, CNEP1R1, CNOT12, CNPY4, COA3, COG1, COG5, COMMD8, COPS2, COQ10B, COQ4, COQ6, COQ8A, COX6B2, CPEB2, CPLANE2, CPSF2, CRADD, CRK, CSGALNACT2, CSNK1A1, CTPS1, CTSS, CTU2, CUL2, CUL3, CUL4B, CUL5, CUL7, CWC15, CWC22, CYB5R4, CYP2S1, CYRIA, CYRIB, D2HGDH, DAAM2, DALRD3, DAPK2, DCHS1, DCPH1, DCTN1, DDRGK1, DDX41, DDX49, DENND4A, DENND6A, DERL1, DGCR8, DHH, DHPS, DHRS3, DHX35, DHX37, DIAPH2, DIS3L2, DMAC2, DMAP1, DNAJB4, DNAJB9, DNAJC11, DNAJC15, DNAJC7, DNMT1, DNMT3A, DOCK3, DOCK4, DPH5, DPP8, DPY19L4, DRAM2, DTNB, DUSP11, DUSP28, DUSP4, DVL2, DYRK2, DYRK4, E2F3, EARS2, ECT2, EEFSEC, EEIG1, EEIG2, EFCAB12, EFR3A, EHMT2, EIF2B2, EIF2B5, EIF2D, EIF2S2, EIF4A3, EIF4EBP1, EIF4G3, EIF5A2, ELAC2, ELOC, EMC7, ENKUR, ENO3, ENOPH1, ENTR1, EPS15, ERGIC2, ERLEC1, ERP44, ESYT1, ETFA, ETV3, EVI2B, EXO1, EXOC1, EXOSC10, F11R, FAM111B, FAM120A, FAM135A, FAM219B, FAM32A, FAM3C, FAM8A1, FARSA, FBP1, FBXL12, FBXL20, FBXL3, FBXL5, FBXO38, FCF1, FCHO2, FDX1, FGD1, FGD3, FGFR4, FHIP2B, FHL2, FLT3, FNDC1, FNTA, FOCAD, FOXN2, FOXRED1, FRG1, FRMPD4, FRS2, FRS3, FTSJ3, FXR1, GAB2, GABBR1, GALNT12, GATB, GBA2, GCA, GCC2, GCDH, GDI2, GEMIN4, GEMIN5, GEMIN7, GET4, GGH, GHDC, GIN1, GINM1, GLIPR1, GLIPR1L2, GLRX, GLT8D2, GMPPB, GNAQ, GNL1, GOLGA1, GOLGA3, GOLPH3, GOLPH3L, GOT1, GPATCH1, GPATCH2, GPCPD1, GPD1, GPKOW, GPR141, GPR162, GPR18, GPRC5C, GPX7, GRAPL, GRIK5, GRM2, GRWD1, GSPT2, GSTZ1, GTF2E2, GTF2F1, GTF2F2, GTF3C1, GXYLT1, HACD1, HACD2, HADHA, HAS3, HAUS6, HAUS7, HCCS, HDAC2, HDAC7, HEATR4, HERPUD2, HGSNAT, HIF1A, HNRNPK, HOMER1, HPS3, HPS6, HS6ST1, HSDL2, HSPD1, HUS1, HYCC1, IBA57, ICAM2, ID2, IDE, IDH3A, IFFO1, IFT27, IGFLR1, IGSF6, IKBKE, IKBKG, IL12A, IL27RA, IL32, IL34, IL4R, IMP4, IMPA1, IMPA2, INCENP, ING5, INSRR, INTS1, INTS12, INTS15, INTS5, INTS6, IP6K2, IPO8, IQCN, IRAK3, IRAK4, IRGQ, ISOC2, ITFG1, ITFG2, ITGAM, ITGAV, ITM2B, ITPRIPL1, IVD, JADE1, JAK3, JMJD1C, JMJD4, KCNE3, KCNMB4, KCNN4, KDELR2, KDM5B, KIAA0753, KICS2, KIF16B, KIF1C, KIFC1, KIFC2, KLC4, KLHDC3, KLHL22, KLHL3, KLHL38, KLRF1, KMT5A, KPNA3, KRAS, KRI1, L1TD1, L3MBTL2, LACTB, LAMB2, LAMTOR5, LAPTM4A, LCA5L, LCN12, LDHA, LEPR, LIG1, LIN37, LIX1L, LMBRD1, LNPK, LNX1, LNX2, LONP1, LRRC14, LRRC31, LRRC71, LRSAM1, LSM6, LXN, LY96, LYRM1, LYSET, LYSMD2, LZTR1, MAB21L1, MAB21L3, MADD, MAK16, MAN1A2, MAP2K7, MAP3K4, MAPK14, MAPRE1, MAPT, MARCHF1, MAT2B, MAVS, MBD2, MBOAT1, MBTPS2, MCAT, MCCC2, MCEE, MCM3, MCM7, MCPH1, MCTP2, MCTS1, ME2, MED23, MED24, MED6, MEN1, METTL26, METTL9, MFAP3, MFSD2A, MICU1, MICU2, MITD1, MKKS, MLH3, MMAA, MMAB, MMADHC, MMP2, MMS19, MORC2, MORN4, MPZL2, MRAP, MRPS18A, MRPS2, MS4A3, MSANTD4, MTG2, MTMR1, MTMR7, MYBBP1A, MYH7B, MYL12A, MYO19, MYO1C, MYORG, MYSM1, NAMPT, NAPG, NBR1, NCAPD2, NDE1, NDFIP2, NDUFA12, NDUFB5, NDUFV2, NELFB, NFAT5, NFKBIZ, NGRN, NHLRC2, NHLRC3, NIPA2, NIPBL, NIPSNAP3A, NME7, NOC2L, NOG, NOL9, NONO, NOP14, NPHP4, NR3C2, NR6A1, NRDC, NSMCE2, NT5C, NT5DC1, NUBP2, NUCB2, NUDC, NUDCD1, NUDT14, NUP42, NUP85, NVL, OCRL, OGG1, OPA3, ORAI1, OSBPL7, OSCP1, OSGIN2, OSTC, OTUB1, OTULINL, P2RX4, P3H1, PABIR2, PACRGL, PACSIN1, PAFAH1B2, PAK5, PALM3, PAPOLA, PARP1, PAXIP1, PBDC1, PC, PCGF2, PCOLCE, PCYOX1, PDCD11, PDLIM5, PEX19, PFDN2, PGAP3, PHACTR1, PHF12, PHF13, PHGDH, PHIP, PHYKPL, PIAS1, PIAS3, PICALM, PIGB, PIGK, PIGS, PIM2, PITRM1, PKD2L1, PKD2L2, PKIG, PKP3, PLA2G4A, PLA2G6, PLA2G7, PLAG1, PLEK, PLEKHA7, PLK2, PLXNB1, PLXNB2, PMPCA, PNPLA7, PNPO, POFUT1, POGLUT3, POLG, POLG2, POLL, POLR1C, POLR2D, POLR2M, POLR3C, POLR3E, POMP, POMT1, POMT2, POP1, PPHLN1, PPIG, PPIH, PPIP5K1, PPIP5K2, PPM1D, PPP1R12A, PPP1R15B, PPP1R2, PPP2CB, PPP2R1A, PPP2R5A, PPP2R5E, PPP4R2, PPP5C, PRDX6, PRELID3B, PRMT2, PRMT6, PRPF19, PRPF31, PRR30, PRR36, PRUNE1, PRX, PRXL2C, PSMA6, PSMB7, PSMD12, PSMG3, PSRC1, PTH1R, PTPN2, PTPRC, PTPRS, PUF60, PUM2, PUS7, QDPR, QTMAN, RAB11FIP3, RAB12, RAB14, RAB18, RAB1A, RAB22A, RAB27A, RAB34, RAB44, RAB5A, RAB8B, RABEP1, RABGGTA, RABGGTB, RABIF, RAD21, RAD23B, RAD51D, RAD9A, RAD9B, RALB, RALGDS, RANGAP1, RAP1B, RAP1GDS1, RAP2A, RAP2C, RASA2, RASD1, RASSF7, RB1CC1, RBM10, RBM28, RBM47, RBPMS, RCCD1, RCE1, RDX, REEP3, RETREG3, RFWD3, RFX2, RGS17, RGS20, RHOBTB2, RHPN2, RING1, RIOX1, RMC1, RMDN1, RNF145, RNF146, RNF157, RNF187, RNF215, RNF34, RNF38, RNF40, ROCK1, RPAIN, RPAP1, RPAP2, RPP25, RPP25L, RPS6KC1, RPUSD1, RPUSD4, RRAGC, RRP12, RRP9, RSPH1, RTF1, RTL6, RUVBL2, RXRB, S100A1, S1PR1, SAE1, SAMD8, SAP30, SAP30L, SAR1B, SARAF, SART3, SAYSD1, SCML2, SCML4, SDE2, SEC11A, SEC11C, SEC13, SEC23A, SEC23B, SEC24A, SEC24B, SEC63, SELE, SENP7, SEPTIN6, SERINC4, SF3B2, SF3B3, SFI1, SGK1, SH2D1B, SH3BGRL, SH3GL1, SHROOM2, SKAP2, SKIC2, SLAIN1, SLAMF8, SLC15A4, SLC22A15, SLC25A42, SLC26A1, SLC30A7, SLC31A1, SLC31A2, SLC35A3, SLC35A5, SLC35B3, SLC35F5, SLC35G1, SLC38A6, SLC39A5, SLC61A1, SLC7A11, SLU7, SMIM15, SMNDC1, SMPD4, SMS, SNED1, SNRNP27, SNX10, SNX13, SNX16, SOCS7, SP1, SP3, SPAG4, SPATA21, SPINDOC, SPOCK2, SPOP, SPOPL, SPOUT1, SPRED2, SPRTN, SPSB2, SPSB3, SPTBN1, SRP14, SRRT, SSR3, SSRP1, ST8SIA4, STAG2, STAM2, STK17A, STK17B, STK25, STKLD1, STRN3, STS, STT3B, STX3, STX7, SUCO, SUN2, SV2A, SYNJ1, SYPL1, SYT17, SYTL1, TAF12, TANK, TAPT1, TARDBP, TARS2, TBC1D22B, TBC1D23, TEF, TESK1, TEX14, TFIP11, TGFBR1, TGFBR3, TGIF1, TGM2, TGM7, THAP5, THOC2, THOP1, TIE1, TIMM8B, TIPIN, TKFC, TLR1, TM2D2, TM9SF2, TM9SF3, TMCO1, TMCO6, TMED2, TMED4, TMED7, TMEM120B, TMEM128, TMEM135, TMEM175, TMEM18, TMEM184C, TMEM203, TMEM214, TMEM219, TMEM267, TMEM50A, TMEM50B, TMEM53, TMEM87A, TMEM87B, TMEM9, TMEM91, TMOD4, TMPRSS6, TMUB1, TMX1, TMX3, TNK2, TNNI2, TOR2A, TPGS2, TPRN, TRAM1, TRAP1, TRIM28, TRIM35, TRIP12, TRIP13, TRMT1L, TRMT2A, TRMT44, TRMT61A, TSHZ1, TSPOAP1, TSR2, TTC39B, TTC5, TTI1, TTL, TUBB, TUFM, TULP3, TWF1, TXLNA, TXLNB, TXN, TXNDC15, TXNRD2, UBA3, UBE2D1, UBE2J2, UBE2V2, UBE3D, UBTF, UBXN2B, UFM1, UQCR10, URB2, USP11, USP21, USP33, USP36, USP46, USP5, UTP3, VAMP4, VANGL2, VARS2, VCP, VEZF1, VPS16, VPS35, VTI1A, VTI1B, WAC, WASHC4, WDFY2, WDR24, WDR37, WDR91, WLS, WTAP, XPC, YAP1, YIPF5, YIPF6, YPEL5, ZBED6, ZBTB12, ZBTB33, ZBTB39, ZBTB40, ZC2HC1A, ZC3H7B, ZCCHC8, ZDHHC13, ZDHHC2, ZDHHC20, ZDHHC23, ZDHHC6, ZFC3H1, ZFP28, ZFPL1, ZFTRAF1, ZFYVE16, ZFYVE28, ZMYND11, ZMYND19, ZNF205, ZNF264, ZNF3, ZNF304, ZNF394, ZNF500, ZNF581, ZNF584, ZNF609, ZNF620, ZNF624, ZNF706, ZNF76, ZNF837, ZNF875, ZRANB1, ZRANB3, ZSCAN10, ZSCAN23, ZSCAN25, ZSWIM9
